Paper: PMC6418287
Gene lists read by software from the paper's tables and supplementary files (Rummagene). Names were converted to human gene symbols, whatever the organism studied; row order is not kept.

Column: 41598_2019_40843_MOESM1_ESM.docx-7-Gene
Caption: haplotype caller was used to identify single-nucleotide (SNV) mutations and indels simultaneously. On average, 4**2**  Supplementary Information
Genes (20): ATM, CDH1, CTNNB1, DNMT3A, ETV4, EZH2, FANCD2, FLT3, FN1, HSP90AB1, LRP1B, MBD1, NFE2L2, PAX7, RAD50, TBX22, TLX1, TNK2, TP53, TRIP11

Column: 41598_2019_40843_MOESM1_ESM.docx-9-Gene
Caption: haplotype caller was used to identify single-nucleotide (SNV) mutations and indels simultaneously. On average, 4**2**  Supplementary Information
Genes (6): CDH1, CTNNB1, KMT2D, RAD50, TERT, TP53
